Source: Rummagene, which extracts columns of genes from supplementary tables. Genes are given as human symbols even where the study used another organism, and not in the table's order.

Genes (73): ADAMTS9, ANGPT2, APOA1, APOA4, APOB, APOC3, C5AR1, C5AR2, CCL2, CCL25, CCL3, CCL3L3, CCL4L2, CD14, CD163, CD177, CEBPB, CEBPG, CSF3R, CXCL1, CXCL14, CXCL2, CXCL3, CXCL8, CXCR1, CYP2B6, CYP2C9, CYP3A4, CYP3A5, FGF7, FPR1, FPR2, HIF1A, IL1A, IL1B, IL1R1, IL1R2, IL1RAP, IL1RN, IL6, IRAK3, ITGAM, MMP14, MMP8, NFKBIA, NLRC4, RUNX1, S100A11, S100A12, S100A14, S100A8, S100A9, SERPINB2, SERPINE1, SIGLEC5, SLC11A1, SLC15A1, SLC16A6, SLC25A37, SLC2A2, SLC2A3, SLC44A4, SLC5A1, SLC5A12, SLC6A19, SLC7A2, SLC7A9, THBS1, TIMP1, TLR2, TLR4, TNFAIP3, TREM1
Column: nihms-817556.nxml--Unnamed_3
Caption: ≥ ±2-fold with p<0.01. The top 10 upregulated and downregulated genes are listed in **Table 2**  Top 10 up- and downregulated genes in murine TNBS-mediated neonatal intestinal injury and human NECGeneLy6gS100a8Stfa2l1Ly6aGm12840Serpina3nGm3776Akr1b8S100a9Slc7a11Cyp2c55Car1Gm5843Cubn1810065E05RikCyp2d26AlpiGm21885Naaladl1ApobSERPINB2CD177IL1AIL1BCXCL8AQP9S100A12IL6TREM1IL1R2CYP3A4SICLCA1ALDOBMUC13MTTPSLC5A1APOBTM4SF20LCT

Genes (21): ALDOB, APOB, AQP9, CA1, CD177, CLCA1, CXCL8, CYP3A4, IL1A, IL1B, IL1R2, IL6, LCT, MTTP, MUC13, S100A12, SERPINB2, SI, SLC5A1, TM4SF20, TREM1
Column: nihms-817556.nxml--Unnamed_1

Paper: PMC5235988
